Paper: PMC13629335
Source: Rummagene, which extracts columns of genes from supplementary tables. Genes are given as human symbols even where the study used another organism, and not in the table's order.

Column: v1.xml-Table_4-P_value
Genes (12): XYLT1 PTPN12 CRB1 ABCD2 TMEM260 QTMAN SLC4A10 RASSF7 ATRNL1 VRK1 PLS3 MCOLN3

Column: v1.xml-Table_4-Gene
Genes (5): PTPN12 PDE1C SCRN1 AMDHD1 EPG5
